Source: Rummagene, which extracts columns of genes from supplementary tables. Genes are given as human symbols even where the study used another organism, and not in the table's order.

Genes (1577): AADACL2 AADAT ABCB11 ABCC8 ABHD12B ABI3BP ACCSL ACE ACKR4 ACOD1 ACOXL ACTA1 ACTL6B ACTL8 ADAM23 ADAM29 ADAM32 ADAMTS12 ADAMTS14 ADAMTS15 ADAMTS17 ADAMTS18 ADAMTS19 ADAMTS4 ADAMTS7 ADAMTS9 ADAMTSL1 ADAMTSL3 ADARB2 ADCY1 ADCY5 ADCYAP1 ADGRB3 ADGRF1 ADGRG7 ADGRL2 ADGRL3 ADGRL4 ADGRV1 ADIPOQ ADIRF ADORA3 ADPRHL1 ADRA2C ADSS1 AFAP1L1 AFAP1L2 AGAP1 AGR2 AGRP AGT AICDA AJAP1 AK7 AK8 AKAP14 AKR1C2 AKR7A3 ALDH1A2 ALDH1L1 ALDH3B2 ALDH8A1 ALG1L2 ALKAL2 ALOX15B ALPK2 ALX3 AMER2 AMN AMOTL2 AMPH AMZ1 ANGPT2 ANGPTL2 ANK2 ANKRD1 ANKRD30A ANKRD30B ANKRD30BL ANKRD34B ANKRD45 ANKRD55 ANKS1B ANO1 ANO5 AP1M2 AP3B2 APBA1 APCDD1 APELA APLN APLP1 ARC ARHGAP20 ARHGAP29 ARHGDIG ARHGEF25 ARHGEF26 ARHGEF4 ARL14 ARX ASB2 ASCL1 ASIC4 ASMT ASPNAT ASTN1 ATCAY ATP10B ATP13A4 ATP4B ATP6V0A4 ATP8A2 AVP AVPR1A AZGP1 B3GALT2 B3GNT3 B4GALNT4 BAIAP2L1 BARX1 BARX2 BATF2 BBOX1 BCAR1 BCAS1 BCHE BCL2L10 BDKRB2 BDNF BEND6 BEST3 BFSP2 BIRC7 BMP4 BMP7 BMPR1B BNIP5 BRINP3 BTG4 BTN1A1 C10orf105 C12orf56 C14orf132 C14orf39 C1QTNF1 C20orf203 C2CD4A C3 C3orf70 C4BPA C4BPB C4orf54 C5orf58 C6orf141 C8orf48 CA6 CABP5 CABYR CACHD1 CACNA1A CACNA1I CACNA2D1 CACNA2D2 CACNB2 CACNG5 CACNG6 CADM2 CADM4 CADPS CALCB CALML3 CAMK2B CAMK2N1 CAMKV CAP2 CAPN13 CAPN14 CAPSL CARD10 CATSPERB CBLN1 CBLN2 CBY2 CCBE1 CCDC102B CCDC169-SOHLH2 CCDC170 CCDC181 CCDC195 CCDC3 CCDC80 CCDC85A CCDC9B CCL1 CCL13 CCL17 CCL19 CCL21 CCL22 CCL24 CCL25 CCNI2 CCR10 CCR8 CCR9 CD160 CD1A CD1B CD1E CD248 CD8B2 CDC50B CDH11 CDH13 CDH18 CDH4 CDH5 CDH9 CDHR1 CDHR3 CDK15 CDO1 CDX2 CEACAM20 CELF3 CFAP126 CFAP20DC CFAP210 CFAP251 CFAP418 CFAP53 CFAP54 CFAP90 CFAP91 CFB CFHR1 CFTR CHGA CHGB CHN1 CHRD CHRNA1 CHRNA2 CHRNA3 CHRNA6 CHRNB4 CHST3 CIART CIB3 CIBAR2 CLCNKA CLDN1 CLDN10 CLDN20 CLDN3 CLDN5 CLDN7 CLEC18A CLEC18B CLEC18C CLEC2A CLEC2L CLEC4M CLEC6A CLIC3 CLIC5 CLIP3 CLSTN2 CMA1 CMC1 CNBD1 CNFN CNKSR3 CNN1 CNPY1 CNTN2 CNTN4 CNTN5 CNTNAP2 CNTNAP4 CNTNAP5 COBL COL10A1 COL14A1 COL21A1 COL25A1 COL27A1 COL2A1 COL4A1 COL4A6 COL5A3 COL6A6 COLEC12 CORIN CORO2B COX4I2 COX6B2 COX7B2 COXFA4L2 CPA4 CPAMD8 CPB2 CPE CPLX1 CPLX2 CPLX3 CPT1C CRABP1 CRACDL CRB3 CREB3L1 CREB3L3 CRH CRMP1 CRYBA4 CRYBB1 CSAG1 CSDC2 CSF2 CSF3 CSMD1 CSMD3 CSPG4 CST6 CT45A10 CT45A5 CT45A7 CT45A8 CT45A9 CTAG1A CTAG1B CTAG2 CTCFL CTNNA2 CTNNA3 CTTNBP2 CUX2 CXCL11 CXCL13 CXCL14 CXCL9 CXorf49 CXorf49B CYP19A1 CYP1A1 CYP24A1 CYP26A1 CYP2J2 CYP4F22 DAB1 DAPL1 DAZ1 DAZ2 DAZ3 DAZ4 DBNDD1 DBX1 DCAF12L2 DCC DCHS2 DCLK1 DCX DDC DDN DEFA6 DEFB4A DEFB4B DENND2B DGKB DGKI DHRS2 DIO1 DIO2 DIPK1C DIRAS2 DIRAS3 DKK2 DLEC1 DLGAP1 DLGAP2 DLK1 DLL4 DMP1 DMRT2 DMRTA1 DNAAF4 DNAH11 DNAH8 DNALI1 DNER DOCK3 DOK6 DPPA2 DPYSL5 DQX1 DRAXIN DRC10 DRC7 DSC1 DSC3 DSCAML1 DSP DUOX2 DUXA DYNC1I1 EBF3 EBF4 EBLN1 ECEL1 EDARADD EDDM13 EFCC1 EFEMP1 EGFL6 EGLN3 EGR4 EHD2 EHF ELAVL2 ELAVL3 ELAVL4 ELF3 ELFN2 ELN ELOVL2 ELOVL4 EMCN EMILIN3 EMP2 EN1 ENHO ENKUR ENPEP EPB41L1 EPB41L4B EPGN EPHA1 EPHA2 EPHA3 EPHA5 EPHA6 EPHA7 EPHB1 EPOP EPPK1 ERBB4 ERC2 ERICH3 ERLN ERVMER34-1 ESRP1 ESRRG ESX1 ETV1 EXOC3L2 EYA1 EYA2 EYA4 EYS F8 FAM110C FAM110D FAM133A FAM13C FAM163A FAM174B FAM184A FAM3D FAM81A FARP1 FAT3 FAT4 FATE1 FBLN7 FBXL22 FBXL7 FBXL8 FBXO17 FCN2 FCRL4 FDCSP FEZ1 FGD5 FGF16 FGF6 FGF7 FGF9 FHOD3 FIBIN FILIP1L FJX1 FLNC FLT1 FMR1NB FNDC5 FOXA1 FOXA2 FOXB1 FOXD4 FOXF1 FOXF2 FOXG1 FOXI3 FOXJ1 FOXL1 FOXR1 FPGT-TNNI3K FREM1 FRG2 FRG2B FRG2C FRK FRMPD2 FRMPD3 FST FSTL4 FSTL5 FXYD2 FZD4 FZD8 GABRA5 GABRB3 GABRE GABRG1 GAD2 GAL GALNT17 GALNT18 GALNT8 GALNTL6 GAREM1 GAS1 GAS2 GASK1A GATA5 GATA6 GDF6 GDNF GFRA1 GFRA2 GHR GHRHR GJA4 GJC1 GLI3 GLIS1 GLIS3 GLOD5 GLP1R GLRA3 GLYATL2 GNAL GNB3 GNG12 GNG3 GNG4 GOLGA6A GOLGA6C GOLGA6D GOLGA7B GPC3 GPC5 GPC6 GPER1 GPR137C GPR15LG GPR20 GPR3 GPR50 GPR55 GPR63 GPR82 GPR83 GPR87 GPR88 GPT GRB14 GRB7 GREB1 GREM1 GREM2 GRHL3 GRIA1 GRIA2 GRIA3 GRID2 GRIK1 GRIK3 GRIK4 GRIN2B GRM4 GRM5 GRM8 GRP GRTP1 GSC GSTA3 GSTT2B GSX1 GUCY2C GULP1 H2AB2 H3Y1 H3Y2 HAMP HAP1 HAPLN1 HAS1 HAS2 HAVCR1 HCAR1 HECW1 HES5 HGD HHIP HHLA2 HIF3A HKDC1 HLF HMCN2 HMSD HMX2 HMX3 HNF1B HOXA11 HOXA13 HOXA2 HOXB8 HOXB9 HOXD1 HOXD10 HOXD11 HOXD4 HOXD8 HPSE2 HR HRC HRH1 HRH3 HRNR HS3ST1 HS3ST4 HS6ST2 HSD11B1 HTR2A HTR2C HTR3A HTRA1 HUNK HYDIN ID4 IDO1 IFNA1 IFNA13 IFNA14 IFNA2 IFNA8 IGF2 IGF2BP1 IGFBPL1 IGFL2 IGLON5 IGSF1 IGSF11 IGSF9B IL11 IL2 IL22 IL23R IL24 IL33 IL36A IL5 ILDR1 INA INHBB INHBE INSM1 IQCJ IRS4 IRX2 ISLR ISM1 ISM2 ITGA1 ITGA10 ITGA2 ITGB4 ITGBL1 ITIH3 ITPKA JAKMIP2 JCAD JPH4 KALRN KANK4 KATNAL2 KAZALD1 KCNA2 KCNA4 KCNA5 KCNA6 KCNB2 KCND2 KCNG3 KCNH4 KCNH7 KCNIP1 KCNJ12 KCNJ3 KCNK1 KCNK10 KCNK15 KCNK3 KCNK7 KCNMB2 KCNN1 KCNN2 KCNQ3 KCNS3 KCTD14 KDR KIAA0408 KIAA1549 KIAA1549L KIF12 KIF17 KIF1A KIF26B KIF5A KIF7 KIR2DL1 KIR2DL3 KIR2DL4 KIR3DL1 KIR3DL2 KITLG KLHDC7B KLHL33 KLHL41 KLK1 KLK4 KLRF2 KRT16 KRT2 KRT31 KRT77 KRT79 KRTAP13-4 KRTCAP3 KSR2 L1TD1 LAMA2 LAMA3 LANCL3 LAYN LDB2 LDB3 LEFTY2 LGALS14 LGALS9B LGALS9C LGI4 LGR5 LGR6 LHX2 LHX4 LHX6 LHX8 LILRB5 LIMCH1 LIN28B LIPC LIPI LMAN1L LMO3 LMX1B LNX1 LONRF2 LOX LOXL2 LPAR3 LPIN3 LRATD1 LRCH2 LRFN2 LRFN5 LRGUK LRIG3 LRP1B LRP4 LRRC14B LRRC15 LRRC24 LRRC3B LRRC7 LRRIQ1 LRRN3 LRRTM2 LRRTM4 LRTM2 LURAP1L LUZP2 LY6D LY6H LY6K MAFA MAGEA1 MAGEA12 MAGEA2 MAGEA2B MAGEA3 MAGEA4 MAGEA6 MAGEA9 MAGEA9B MAGEB16 MAGEB2 MAGEC1 MAGEC2 MAGEC3 MAGI1 MAGI2 MAJIN MAL2 MALL MALRD1 MAOB MAP1B MAP6 MB MBD3L2 MBD3L2B MBD3L3 MBD3L4 MC4R MCOLN3 MDGA2 MEDAG MEGF10 MEGF11 MEIKIN MEIS2 MEOX2 METTL27 MEX3A MFAP2 MFAP5 MGAM2 MID1 MINAR2 MIOX MKX MLIP MMP1 MMP13 MMP16 MMP23B MMP28 MMP7 MNX1 MOCS1 MORC1 MPDZ MPPED2 MRAP2 MROH2A MSGN1 MSLN MSMP MSTN MSX1 MT1A MT1H MT1M MTCL3 MTTP MTUS2 MUC12 MUC4 MUC6 MUCL1 MXRA8 MYADML2 MYBPC3 MYBPH MYF5 MYH1 MYH11 MYH15 MYH7B MYLK4 MYO10 MYO16 MYO3A MYO3B MYOCD MYOM2 MYRF MYRIP MYT1L NANOS1 NAPSA NAV3 NBPF4 NBPF6 NCAM2 NCKAP5 NCMAP NCR2 NDRG4 NDST3 NEBL NECAB1 NECTIN3 NEFL NEFM NEK10 NELL1 NES NETO1 NEURL1 NEXMIF NFIB NGB NKAIN4 NKD2 NKX2-1 NKX3-2 NLGN4Y NLRP11 NLRP14 NLRP4 NNAT NOL4 NOS2 NOTCH3 NOX3 NPPC NPR1 NPTX1 NPTX2 NPW NPY NR0B1 NR2F1 NR5A1 NR5A2 NRCAM NRG2 NRXN1 NRXN3 NSG1 NSG2 NT5C1A NTM NTN1 NTNG1 NTRK2 NTS NTSR1 NUAK1 NUDT13 NUTM1 NWD2 NXN NXPE4 NXPH4 OBP2A OBP2B OCA2 ODAD2 ODF4 OGDHL OGN OLAH OLFM3 OLIG2 ONECUT2 OR13A1 OR2T2 OR2T29 OR2T3 OR2T35 OR5AN1 OR5P2 OR5P3 OR7A5 OR9A2 OSBPL6 OSMR OSTN OTOF OTX1 OVCH2 OVOL1 OVOL3 OXTR P2RX2 P2RY6 P3H2 PABPC3 PABPC4L PACSIN3 PADI3 PAEP PAGE1 PAGE2 PAGE4 PAGE5 PALMD PAPPA PARD3B PAX6 PAX9 PCDH10 PCDH12 PCDH17 PCDH20 PCDH7 PCDHB10 PCDHB11 PCDHB13 PCDHB14 PCDHB2 PCDHB3 PCDHB8 PCDHB9 PCLO PCP4 PCSK1 PCSK1N PCSK5 PDE8B PDGFB PDGFRA PDIA2 PDLIM3 PDPN PEG3 PENK PERCC1 PEX5L PGA3 PGA4 PGA5 PGAM2 PGM5 PHLDA3 PHLDB1 PHYHIPL PI15 PI16 PIERCE1 PIP PIP5KL1 PITX1 PIWIL3 PKIB PKP1 PLA2G2D PLAAT1 PLAAT2 PLAC1 PLAT PLCXD3 PLEKHG4B PLEKHH2 PLIN1 PLP1 PLPP2 PLPP4 PLPP7 PLXDC1 PLXNA2 PLXNA4 PMCH PNMA8A PON3 POPDC1 POPDC3 POSTN POTEB POTEB2 POTEB3 POTEC POTED POTEE POTEF POTEG POTEH POTEI POTEJ POTEM POU2AF3 POU3F2 POU3F3 POU5F1 PPARGC1A PPIC PPL PPM1E PPM1J PPP1R14A PPP1R17 PPP1R1A PPP1R1B PPP1R1C PPP1R2C PPP1R3G PPP2R2C PPP4R4 PRAC1 PREX2 PRG4 PRKCG PRKG1 PRKG2 PRL PROX1 PROZ PRPH PRR16 PRRT2 PRSS1 PRSS12 PRSS3 PRSS33 PRSS38 PRSS51 PSD PTGER3 PTGFR PTGFRN PTGIS PTH1R PTHLH PTN PTPN13 PTPRQ PTPRU PTPRZ1 PXDNL RAB17 RAB25 RAB26 RAB3B RALYL RANBP3L RAPGEFL1 RARB RARRES2 RASD2 RASEF RASL10B RASL11B RBM20 RBM24 RBM46 RBMS3 RBMY1A1 RBMY1B RBMY1D RBMY1E RBMY1F RBMY1J RBP1 RBP5 RBPMS2 RCAN2 RD3L REG1A REG1B REN RERG RERGL RET RFPL4AL1 RFPL4B RGL3 RGS21 RGS7 RHBDL3 RHOJ RHOXF1 RHOXF2 RHOXF2B RIMBP2 RIMS1 RIMS2 RIPK4 RNF17 RNF180 RNF186 RNF207 RNLS RORB RORC RPH3A RPH3AL RPL3L RPRM RPS4Y2 RSPH1 RTBDN RTKN2 RTP5 RXFP1 RYR1 RYR2 RYR3 SACK1F SAGE1 SALL1 SALL2 SALL3 SAMD11 SAMD14 SAMD15 SAMD5 SASH1 SATB2 SBSPON SCART1 SCG2 SCG3 SCG5 SCGB1C1 SCGB1C2 SCGB3A2 SCIN SCN1B SCN2A SCN2B SCN4A SCN5A SCN7A SCNN1A SCNN1B SCUBE3 SCX SEC14L5 SEMA3A SEMA3G SEMA5A SEMA5B SEMA6C SEMA6D SEPTIN3 SEPTIN4 SERPINF2 SERTAD4 SEZ6L SEZ6L2 SFRP5 SFTPA1 SFTPB SGCA SGIP1 SH2D4A SH2D4B SH3GL3 SH3PXD2B SHBG SHD SHISA3 SHISA8 SHISAL1 SHOX2 SHROOM3 SIGLEC11 SIGLEC15 SIGLEC8 SIX1 SIX3 SIX4 SIX6 SLC10A4 SLC10A5 SLC12A8 SLC13A3 SLC13A4 SLC16A10 SLC16A2 SLC16A4 SLC17A6 SLC17A8 SLC1A1 SLC1A7 SLC26A5 SLC26A9 SLC27A6 SLC2A10 SLC30A10 SLC35F1 SLC4A10 SLC4A3 SLC4A4 SLC6A13 SLC7A2 SLC7A3 SLC8A3 SLC9C1 SLCO1A2 SLCO1B3 SLCO1B3-SLCO1B7 SLIT1 SLIT2 SLITRK1 SLITRK5 SLITRK6 SMAD9 SMIM22 SMIM38 SMO SMOC2 SMPX SNAP25 SNCAIP SNPH SNTG1 SNTG2 SNX7 SOHLH1 SOHLH2 SORCS3 SOSTDC1 SOX1 SOX11 SOX13 SOX2 SOX7 SOX8 SOX9 SP8 SPACA3 SPANXB1 SPANXC SPANXN3 SPATA31A1 SPDEF SPDYC SPINK1 SPINK4 SPMIP5 SPOCD1 SPOCK1 SPRR2A SPRR2D SPRY4 SPTBN4 SPTBN5 SPTLC3 SRPK3 SRY SST SSTR2 SSTR3 SSX1 ST18 STAB2 STAC STARD13 STATH STC2 STEAP1 STEAP1B STEAP2 STK32A STMN2 STOX1 STRA6 STXBP5L STXBP6 SULF1 SULT1C4 SULT4A1 SUSD2 SUSD4 SUSD5 SV2C SYCP3 SYDE2 SYNDIG1 SYT12 SYT13 SYT14 SYT4 SYT7 TAC3 TACC2 TAFA1 TAS1R1 TBL1Y TBX15 TBX2 TBX22 TBX3 TBXA2R TCEAL2 TCEAL7 TCERG1L TDO2 TDRD1 TDRD15 TDRP TEAD1 TECTA TEKT2 TENM4 TERT TEX101 TEX13C TEX15 TEX19 TEX54 TFAP2C TFAP2E TFF2 TFPI2 TGIF2LX TGIF2LY TGM5 THRB THRSP THSD4 THSD7B TINAGL1 TLDC2 TLE2 TLX1 TLX2 TLX3 TMC4 TMED6 TMEM100 TMEM121 TMEM121B TMEM125 TMEM132A TMEM132B TMEM132D TMEM132E TMEM150C TMEM171 TMEM178B TMEM200A TMEM204 TMEM217B TMEM236 TMEM255A TMEM272 TMEM37 TMEM45B TMEM47 TMEM52 TMEM63C TMEM72 TMEM98 TMPRSS11A TMPRSS11E TMPRSS15 TMPRSS3 TMTC1 TNFRSF19 TNFRSF8 TNFSF11 TNNI3 TNNI3K TNNT2 TNS2 TNS4 TP63 TP73 TPO TPSG1 TRAPPC3L TREH TRHDE TRHR TRIM17 TRIM40 TRIM55 TRIM6 TRIM63 TRIM64 TRIM64B TRNP1 TRPC4 TRPC6 TRPM3 TRPM4 TRPM5 TSHR TSPAN18 TSPY1 TSPY10 TSPY2 TSPY3 TSPY4 TSPY8 TSPY9 TTC16 TTC29 TUBAL3 TUNAR TUSC3 TWIST1 TWIST2 TYRP1 UBD UGT2B15 ULBP3 UNC13A UNC5A UNC5C UNC79 UPK3A URAD USH2A USP2 UTS2B UTS2R VASH2 VASN VAT1L VCX VCX2 VCX3B VCY VCY1B VEGFC VGLL3 VIL1 VIPR2 VSTM2L VWA2 VWA5B2 WFDC2 WNK2 WNT4 WNT7A WNT8A WNT8B WNT9A WSCD1 XAGE1A XAGE1B XAGE3 XIRP1 XKR3 XKR4 XKR9 ZBED8 ZBTB7C ZCCHC12 ZDHHC11B ZFPM2 ZIC2 ZIC5 ZIM2 ZNF334 ZNF365 ZNF385B ZNF423 ZNF462 ZNF676 ZNF679 ZNF683 ZNF722 ZNF728 ZNF735 ZNF750 ZNF80 ZP1 ZSCAN4
Column: 13073_2024_1331_MOESM8_ESM.csv--GeneID

Genes (1579): AADACL2 AADAT ABCB11 ABCC8 ABHD12B ABI3BP ACCSL ACE ACKR4 ACOD1 ACOXL ACTA1 ACTL10 ACTL6B ACTL8 ADAM23 ADAM29 ADAM32 ADAMTS12 ADAMTS14 ADAMTS15 ADAMTS17 ADAMTS18 ADAMTS19 ADAMTS4 ADAMTS7 ADAMTS9 ADAMTSL1 ADAMTSL3 ADARB2 ADCY1 ADCY5 ADCYAP1 ADGRB3 ADGRF1 ADGRG7 ADGRL2 ADGRL3 ADGRL4 ADGRV1 ADIPOQ ADIRF ADORA3 ADPRHL1 ADRA2C ADSS1 AFAP1L1 AFAP1L2 AGAP1 AGR2 AGRP AGT AICDA AJAP1 AK7 AK8 AKAP14 AKR1C2 AKR7A3 ALDH1A2 ALDH1L1 ALDH3B2 ALDH8A1 ALG1L2 ALKAL2 ALOX15B ALPK2 ALX3 AMER2 AMN AMOTL2 AMPH AMZ1 ANGPT2 ANGPTL2 ANK2 ANKRD1 ANKRD30A ANKRD30B ANKRD30BL ANKRD34B ANKRD45 ANKRD55 ANKS1B ANO1 ANO5 AP1M2 AP3B2 APBA1 APCDD1 APELA APLN APLP1 ARC ARHGAP20 ARHGAP29 ARHGDIG ARHGEF25 ARHGEF26 ARHGEF4 ARL14 ARX ASB2 ASCL1 ASIC4 ASMT ASPNAT ASTN1 ATCAY ATP10B ATP13A4 ATP4B ATP6V0A4 ATP8A2 AVP AVPR1A AZGP1 B3GALT2 B3GNT3 B4GALNT4 BAIAP2L1 BARX1 BARX2 BATF2 BBOX1 BCAR1 BCAS1 BCHE BCL2L10 BDKRB2 BDNF BEND6 BEST3 BFSP2 BIRC7 BMP4 BMP7 BMPR1B BNIP5 BRINP3 BTG4 BTN1A1 C10orf105 C12orf56 C14orf132 C14orf39 C1QTNF1 C20orf203 C2CD4A C3 C3orf70 C4BPA C4BPB C4orf54 C5orf58 C6orf141 C8orf48 CA6 CABP5 CABYR CACHD1 CACNA1A CACNA1I CACNA2D1 CACNA2D2 CACNB2 CACNG5 CACNG6 CADM2 CADM4 CADPS CALCB CALML3 CAMK2B CAMK2N1 CAMKV CAP2 CAPN13 CAPN14 CAPSL CARD10 CATSPERB CBLN1 CBLN2 CBY2 CCBE1 CCDC102B CCDC169-SOHLH2 CCDC170 CCDC181 CCDC195 CCDC3 CCDC80 CCDC85A CCDC9B CCL1 CCL13 CCL17 CCL19 CCL21 CCL22 CCL24 CCL25 CCNI2 CCR10 CCR8 CCR9 CD160 CD1A CD1B CD1E CD248 CD8B2 CDC50B CDH11 CDH13 CDH18 CDH4 CDH5 CDH9 CDHR1 CDHR3 CDK15 CDO1 CDX2 CEACAM20 CELF3 CFAP126 CFAP20DC CFAP210 CFAP251 CFAP418 CFAP53 CFAP54 CFAP90 CFAP91 CFB CFHR1 CFTR CHGA CHGB CHN1 CHRD CHRNA1 CHRNA2 CHRNA3 CHRNA6 CHRNB4 CHST3 CIART CIB3 CIBAR2 CLCNKA CLDN1 CLDN10 CLDN20 CLDN3 CLDN5 CLDN7 CLEC18A CLEC18B CLEC18C CLEC2A CLEC2L CLEC4M CLEC6A CLIC3 CLIC5 CLIP3 CLSTN2 CMA1 CMC1 CNBD1 CNFN CNKSR3 CNN1 CNPY1 CNTN2 CNTN4 CNTN5 CNTNAP2 CNTNAP4 CNTNAP5 COBL COL10A1 COL14A1 COL21A1 COL25A1 COL27A1 COL2A1 COL4A1 COL4A6 COL5A3 COL6A6 COLEC12 CORIN CORO2B COX4I2 COX6B2 COX7B2 COXFA4L2 CPA4 CPAMD8 CPB2 CPE CPLX1 CPLX2 CPLX3 CPT1C CRABP1 CRACDL CRB3 CREB3L1 CREB3L3 CRH CRMP1 CRYBA4 CRYBB1 CSAG1 CSDC2 CSF2 CSF3 CSMD1 CSMD3 CSPG4 CST6 CT45A10 CT45A2 CT45A6 CT45A7 CT45A8 CT45A9 CTAG1A CTAG1B CTAG2 CTCFL CTNNA2 CTNNA3 CTTNBP2 CUX2 CXCL11 CXCL13 CXCL14 CXCL9 CXorf49 CXorf49B CYP19A1 CYP1A1 CYP24A1 CYP26A1 CYP2J2 CYP4F22 DAB1 DAPL1 DAZ1 DAZ2 DAZ3 DAZ4 DBNDD1 DBX1 DCAF12L2 DCC DCHS2 DCLK1 DCX DDC DDN DEFA6 DEFB4A DEFB4B DENND2B DGKB DGKI DHRS2 DIO1 DIO2 DIPK1C DIRAS2 DIRAS3 DKK2 DLEC1 DLGAP1 DLGAP2 DLK1 DLL4 DMP1 DMRT2 DMRTA1 DNAAF4 DNAH11 DNAH8 DNALI1 DNER DOCK3 DOK6 DPPA2 DPYSL5 DQX1 DRAXIN DRC10 DRC7 DSC1 DSC3 DSCAML1 DSP DUOX2 DUXA DYNC1I1 EBF3 EBF4 EBLN1 ECEL1 EDARADD EDDM13 EFCC1 EFEMP1 EGFL6 EGLN3 EGR4 EHD2 EHF ELAVL2 ELAVL3 ELAVL4 ELF3 ELFN2 ELN ELOVL2 ELOVL4 EMCN EMILIN3 EMP2 EN1 ENHO ENKUR ENPEP EPB41L1 EPB41L4B EPGN EPHA1 EPHA2 EPHA3 EPHA5 EPHA6 EPHA7 EPHB1 EPOP EPPK1 ERBB4 ERC2 ERICH3 ERLN ERVMER34-1 ESRP1 ESRRG ESX1 ETV1 EXOC3L2 EYA1 EYA2 EYA4 EYS F8 FAM110C FAM110D FAM133A FAM13C FAM163A FAM174B FAM184A FAM3D FAM81A FARP1 FAT3 FAT4 FATE1 FBLN7 FBXL22 FBXL7 FBXL8 FBXO17 FCN2 FCRL4 FDCSP FEZ1 FGD5 FGF16 FGF6 FGF7 FGF9 FHOD3 FIBIN FILIP1L FJX1 FLNC FLT1 FMR1NB FNDC5 FOXA1 FOXA2 FOXB1 FOXD4 FOXF1 FOXF2 FOXG1 FOXI3 FOXJ1 FOXL1 FOXR1 FPGT-TNNI3K FREM1 FRG2 FRG2B FRG2C FRK FRMPD2 FRMPD3 FST FSTL4 FSTL5 FXYD2 FZD4 FZD8 GABRA5 GABRB3 GABRE GABRG1 GAD2 GAGE2E GAL GALNT17 GALNT18 GALNT8 GALNTL6 GAREM1 GAS1 GAS2 GASK1A GATA5 GATA6 GDF6 GDNF GFRA1 GFRA2 GHR GHRHR GJA4 GJC1 GLI3 GLIS1 GLIS3 GLOD5 GLP1R GLRA3 GLYATL2 GNAL GNB3 GNG12 GNG3 GNG4 GOLGA6A GOLGA6C GOLGA6D GOLGA7B GPC3 GPC5 GPC6 GPER1 GPR137C GPR15LG GPR20 GPR3 GPR50 GPR55 GPR63 GPR82 GPR83 GPR87 GPR88 GPT GRB14 GRB7 GREB1 GREM1 GREM2 GRHL3 GRIA1 GRIA2 GRIA3 GRID2 GRIK1 GRIK3 GRIK4 GRIN2B GRM4 GRM5 GRM8 GRP GRTP1 GSC GSTA3 GSTT2B GSX1 GUCY2C GULP1 H2AB2 H3Y1 H3Y2 HAMP HAP1 HAPLN1 HAS1 HAS2 HAVCR1 HCAR1 HECW1 HES5 HGD HHIP HHLA2 HIF3A HKDC1 HLF HMCN2 HMSD HMX2 HMX3 HNF1B HOXA11 HOXA13 HOXA2 HOXB8 HOXB9 HOXD1 HOXD10 HOXD11 HOXD4 HOXD8 HPSE2 HR HRC HRH1 HRH3 HRNR HS3ST1 HS3ST4 HS6ST2 HSD11B1 HTR2A HTR2C HTR3A HTRA1 HUNK HYDIN ID4 IDO1 IFNA1 IFNA13 IFNA14 IFNA2 IFNA8 IGF2 IGF2BP1 IGFBPL1 IGFL2 IGLON5 IGSF1 IGSF11 IGSF9B IL11 IL2 IL22 IL23R IL24 IL33 IL36A IL5 ILDR1 INA INHBB INHBE INSM1 IQCJ IRS4 IRX2 ISLR ISM1 ISM2 ITGA1 ITGA10 ITGA2 ITGB4 ITGBL1 ITIH3 ITPKA JAKMIP2 JCAD JPH4 KALRN KANK4 KATNAL2 KAZALD1 KCNA2 KCNA4 KCNA5 KCNA6 KCNB2 KCND2 KCNG3 KCNH4 KCNH7 KCNIP1 KCNJ12 KCNJ3 KCNK1 KCNK10 KCNK15 KCNK3 KCNK7 KCNMB2 KCNN1 KCNN2 KCNQ3 KCNS3 KCTD14 KDR KIAA0408 KIAA1549 KIAA1549L KIF12 KIF17 KIF1A KIF26B KIF5A KIF7 KIR2DL1 KIR2DL3 KIR2DL4 KIR3DL1 KIR3DL2 KITLG KLHDC7B KLHL33 KLHL41 KLK1 KLK4 KLRF2 KRT16 KRT2 KRT31 KRT77 KRT79 KRTAP13-4 KRTCAP3 KSR2 L1TD1 LAMA2 LAMA3 LANCL3 LAYN LDB2 LDB3 LEFTY2 LGALS14 LGALS9B LGALS9C LGI4 LGR5 LGR6 LHX2 LHX4 LHX6 LHX8 LILRB5 LIMCH1 LIN28B LIPC LIPI LMAN1L LMO3 LMX1B LNX1 LONRF2 LOX LOXL2 LPAR3 LPIN3 LRATD1 LRCH2 LRFN2 LRFN5 LRGUK LRIG3 LRP1B LRP4 LRRC14B LRRC15 LRRC24 LRRC3B LRRC7 LRRIQ1 LRRN3 LRRTM2 LRRTM4 LRTM2 LURAP1L LUZP2 LY6D LY6H LY6K MAFA MAGEA1 MAGEA12 MAGEA2 MAGEA2B MAGEA3 MAGEA4 MAGEA6 MAGEA9 MAGEA9B MAGEB16 MAGEB2 MAGEC1 MAGEC2 MAGEC3 MAGI1 MAGI2 MAJIN MAL2 MALL MALRD1 MAOB MAP1B MAP6 MB MBD3L2 MBD3L2B MBD3L3 MBD3L4 MC4R MCOLN3 MDGA2 MEDAG MEGF10 MEGF11 MEIKIN MEIS2 MEOX2 METTL27 MEX3A MFAP2 MFAP5 MGAM2 MID1 MINAR2 MIOX MKX MLIP MMP1 MMP13 MMP16 MMP23B MMP28 MMP7 MNX1 MOCS1 MORC1 MPDZ MPPED2 MRAP2 MROH2A MSGN1 MSLN MSMP MSTN MSX1 MT1A MT1H MT1M MTCL3 MTTP MTUS2 MUC12 MUC4 MUC6 MUCL1 MXRA8 MYADML2 MYBPC3 MYBPH MYF5 MYH1 MYH11 MYH15 MYH7B MYLK4 MYO10 MYO16 MYO3A MYO3B MYOCD MYOM2 MYRF MYRIP MYT1L NANOS1 NAPSA NAV3 NBPF4 NBPF6 NCAM2 NCKAP5 NCMAP NCR2 NDRG4 NDST3 NEBL NECAB1 NECTIN3 NEFL NEFM NEK10 NELL1 NES NETO1 NEURL1 NEXMIF NFIB NGB NKAIN4 NKD2 NKX2-1 NKX3-2 NLGN4Y NLRP11 NLRP14 NLRP4 NNAT NOL4 NOS2 NOTCH3 NOX3 NPPC NPR1 NPTX1 NPTX2 NPW NPY NR0B1 NR2F1 NR5A1 NR5A2 NRCAM NRG2 NRXN1 NRXN3 NSG1 NSG2 NT5C1A NTM NTN1 NTNG1 NTRK2 NTS NTSR1 NUAK1 NUDT13 NUTM1 NWD2 NXN NXPE4 NXPH4 OBP2A OBP2B OCA2 ODAD2 ODF4 OGDHL OGN OLAH OLFM3 OLIG2 ONECUT2 OR13A1 OR2T2 OR2T29 OR2T3 OR2T35 OR5AN1 OR5P2 OR5P3 OR7A5 OR9A2 OSBPL6 OSMR OSTN OTOF OTX1 OVCH2 OVOL1 OVOL3 OXTR P2RX2 P2RY6 P3H2 PABPC3 PABPC4L PACSIN3 PADI3 PAEP PAGE1 PAGE2 PAGE4 PAGE5 PALMD PAPPA PARD3B PAX6 PAX9 PCDH10 PCDH12 PCDH17 PCDH20 PCDH7 PCDHB10 PCDHB11 PCDHB13 PCDHB14 PCDHB2 PCDHB3 PCDHB8 PCDHB9 PCLO PCP4 PCSK1 PCSK1N PCSK5 PDE8B PDGFB PDGFRA PDIA2 PDLIM3 PDPN PEG3 PENK PERCC1 PEX5L PGA3 PGA4 PGA5 PGAM2 PGM5 PHLDA3 PHLDB1 PHYHIPL PI15 PI16 PIERCE1 PIP PIP5KL1 PITX1 PIWIL3 PKIB PKP1 PLA2G2D PLAAT1 PLAAT2 PLAC1 PLAT PLCXD3 PLEKHG4B PLEKHH2 PLIN1 PLP1 PLPP2 PLPP4 PLPP7 PLXDC1 PLXNA2 PLXNA4 PMCH PNMA8A PON3 POPDC1 POPDC3 POSTN POTEB POTEB2 POTEB3 POTEC POTED POTEE POTEF POTEG POTEH POTEI POTEJ POTEM POU2AF3 POU3F2 POU3F3 POU5F1 PPARGC1A PPIC PPL PPM1E PPM1J PPP1R14A PPP1R17 PPP1R1A PPP1R1B PPP1R1C PPP1R2C PPP1R3G PPP2R2C PPP4R4 PRAC1 PREX2 PRG4 PRKCG PRKG1 PRKG2 PRL PROX1 PROZ PRPH PRR16 PRRT2 PRSS1 PRSS12 PRSS3 PRSS33 PRSS38 PRSS51 PSD PTGER3 PTGFR PTGFRN PTGIS PTH1R PTHLH PTN PTPN13 PTPRQ PTPRU PTPRZ1 PXDNL RAB17 RAB25 RAB26 RAB3B RALYL RANBP3L RAPGEFL1 RARB RARRES2 RASD2 RASEF RASL10B RASL11B RBM20 RBM24 RBM46 RBMS3 RBMY1A1 RBMY1B RBMY1D RBMY1E RBMY1F RBMY1J RBP1 RBP5 RBPMS2 RCAN2 RD3L REG1A REG1B REN RERG RERGL RET RFLNA RFPL4AL1 RFPL4B RGL3 RGS21 RGS7 RHBDL3 RHOJ RHOXF1 RHOXF2 RHOXF2B RIMBP2 RIMS1 RIMS2 RIPK4 RNF17 RNF180 RNF186 RNF207 RNLS RORB RORC RPH3A RPH3AL RPL3L RPRM RPS4Y2 RSPH1 RTBDN RTKN2 RTP5 RXFP1 RYR1 RYR2 RYR3 SACK1F SAGE1 SALL1 SALL2 SALL3 SAMD11 SAMD14 SAMD15 SAMD5 SASH1 SATB2 SBSPON SCART1 SCG2 SCG3 SCG5 SCGB1C1 SCGB1C2 SCGB3A2 SCIN SCN1B SCN2A SCN2B SCN4A SCN5A SCN7A SCNN1A SCNN1B SCUBE3 SCX SEC14L5 SEMA3A SEMA3G SEMA5A SEMA5B SEMA6C SEMA6D SEPTIN3 SEPTIN4 SERPINF2 SERTAD4 SEZ6L SEZ6L2 SFRP5 SFTPA1 SFTPB SGCA SGIP1 SH2D4A SH2D4B SH3GL3 SH3PXD2B SHBG SHD SHISA3 SHISA8 SHISAL1 SHOX2 SHROOM3 SIGLEC11 SIGLEC15 SIGLEC8 SIX1 SIX3 SIX4 SIX6 SLC10A4 SLC10A5 SLC12A8 SLC13A3 SLC13A4 SLC16A10 SLC16A2 SLC16A4 SLC17A6 SLC17A8 SLC1A1 SLC1A7 SLC26A5 SLC26A9 SLC27A6 SLC2A10 SLC30A10 SLC35F1 SLC4A10 SLC4A3 SLC4A4 SLC6A13 SLC7A2 SLC7A3 SLC8A3 SLC9C1 SLCO1A2 SLCO1B3 SLCO1B3-SLCO1B7 SLIT1 SLIT2 SLITRK1 SLITRK5 SLITRK6 SMAD9 SMIM22 SMIM38 SMO SMOC2 SMPX SNAP25 SNCAIP SNPH SNTG1 SNTG2 SNX7 SOHLH1 SOHLH2 SORCS3 SOSTDC1 SOX1 SOX11 SOX13 SOX2 SOX7 SOX8 SOX9 SP8 SPACA3 SPANXB1 SPANXC SPANXN3 SPATA31A1 SPDEF SPDYC SPINK1 SPINK4 SPMIP5 SPOCD1 SPOCK1 SPRR2A SPRR2D SPRY4 SPTBN5 SPTLC3 SRPK3 SRY SST SSTR2 SSTR3 SSX1 ST18 STAB2 STAC STARD13 STATH STC2 STEAP1 STEAP1B STEAP2 STK32A STMN2 STOX1 STRA6 STXBP5L STXBP6 SULF1 SULT1C4 SULT4A1 SUSD2 SUSD4 SUSD5 SV2C SYCP3 SYDE2 SYNDIG1 SYT12 SYT13 SYT14 SYT4 SYT7 TAC3 TACC2 TAFA1 TAS1R1 TBL1Y TBX15 TBX2 TBX22 TBX3 TBXA2R TCEAL2 TCEAL7 TCERG1L TDO2 TDRD1 TDRD15 TDRP TEAD1 TECTA TEKT2 TENM4 TERT TEX101 TEX13C TEX15 TEX19 TEX54 TFAP2C TFAP2E TFF2 TFPI2 TGIF2LX TGIF2LY TGM5 THRB THRSP THSD4 THSD7B TINAGL1 TLDC2 TLE2 TLX1 TLX2 TLX3 TMC4 TMED6 TMEM100 TMEM121 TMEM121B TMEM125 TMEM132A TMEM132B TMEM132D TMEM132E TMEM150C TMEM171 TMEM178B TMEM200A TMEM204 TMEM236 TMEM255A TMEM272 TMEM37 TMEM45B TMEM47 TMEM52 TMEM63C TMEM72 TMEM98 TMPRSS11A TMPRSS11E TMPRSS15 TMPRSS3 TMTC1 TNFRSF19 TNFRSF8 TNFSF11 TNNI3 TNNI3K TNNT2 TNS2 TNS4 TP63 TP73 TPO TPSG1 TPTE TRAPPC3L TREH TRHDE TRHR TRIM17 TRIM40 TRIM55 TRIM6 TRIM63 TRIM64 TRIM64B TRNP1 TRPC4 TRPC6 TRPM3 TRPM4 TRPM5 TSHR TSPAN18 TSPY1 TSPY10 TSPY2 TSPY3 TSPY4 TSPY8 TSPY9 TTC16 TTC29 TUBAL3 TUNAR TUSC3 TWIST1 TWIST2 TYRP1 UBD UGT2B15 ULBP3 UNC13A UNC5A UNC5C UNC79 UPK3A URAD USH2A USP2 UTS2B UTS2R VASH2 VASN VAT1L VCX VCX2 VCX3B VCY VCY1B VEGFC VGLL3 VIL1 VIPR2 VSTM2L VWA2 VWA5B2 WFDC2 WNK2 WNT4 WNT7A WNT8A WNT8B WNT9A WSCD1 XAGE1A XAGE1B XAGE3 XIRP1 XKR3 XKR4 XKR9 ZBED8 ZBTB7C ZCCHC12 ZDHHC11B ZFPM2 ZIC2 ZIC5 ZIM2 ZNF334 ZNF365 ZNF385B ZNF423 ZNF462 ZNF676 ZNF679 ZNF683 ZNF728 ZNF735 ZNF750 ZNF80 ZP1 ZSCAN4
Column: 13073_2024_1331_MOESM8_ESM.csv--GeneSymbol

Genes (99): AFF3 ANKRD36 ANKRD36C ARAP3 ARID1A ASXL1 ATM ATXN1 ATXN3 BCL11B BCOR BIRC3 BRAF BRCC3 CALHM3 CBL CCND3 CD79B CDKN1B CEBPA CHD2 CHEK2 CREBBP CSF3R CUX1 CXCR4 DIS3 DNM2 DNMT3A EIF3E EIF4G1 ENOSF1 EZH2 FAM221A FBXL12 FBXW7 FLG FLT3 GATA2 GNAS HLA-A HLA-B HLA-DRB5 ID3 IDH1 IDH2 IGLL5 IGSF3 IKZF1 IL6ST JAK2 JAK3 KIT KLF2 KMT2D MEGF9 MS4A18 MYC MYD88 NF1 NOTCH1 NOTCH2 NRAS PAX5 PCNT PHF6 PIGO PLCG1 PRDM9 PTEN PTPN11 RAD21 REEP4 RUNX1 SEL1L3 SETBP1 SF3B1 SH2B3 SMG1 SORL1 SP140 SRSF2 STAG2 STAT3 STAT5B SUZ12 TCP1 TET2 TNFRSF14 TP53 TRAF3 TTN U2AF1 UBC USP9Y VWF WASHC2C ZNF605 ZRSR2
Column: 13073_2024_1331_MOESM15_ESM.csv--GeneID

Genes (100): AFF3 ANKRD36 ANKRD36C ARAP3 ARID1A ASXL1 ATM ATXN1 ATXN3 BCL11B BCOR BIRC3 BRAF BRCC3 CALHM3 CBL CCND3 CD79B CDKN1B CEBPA CHD2 CHEK2 CREBBP CSF3R CUX1 CXCR4 DIS3 DNM2 DNMT3A EIF3E EIF4G1 ENOSF1 EZH2 FAM221A FBXL12 FBXW7 FLG FLT3 GATA2 GNAS HLA-A HLA-B HLA-DRB5 ID3 IDH1 IDH2 IGLL5 IGSF3 IKZF1 IL6ST JAK2 JAK3 KIT KLF2 KMT2D MEGF9 MS4A18 MYC MYD88 NBPF11 NF1 NOTCH1 NOTCH2 NRAS PAX5 PCNT PHF6 PIGO PLCG1 PRDM9 PTEN PTPN11 RAD21 REEP4 RUNX1 SEL1L3 SETBP1 SF3B1 SH2B3 SMG1 SORL1 SP140 SRSF2 STAG2 STAT3 STAT5B SUZ12 TCP1 TET2 TNFRSF14 TP53 TRAF3 TTN U2AF1 UBC USP9Y VWF WASHC2C ZNF605 ZRSR2
Column: 13073_2024_1331_MOESM15_ESM.csv--GeneSymbol

Paper: PMC11103968 (part 1 of 3)
